Paper: PMC7815713
Source: Rummagene, which extracts columns of genes from supplementary tables. Genes are given as human symbols even where the study used another organism, and not in the table's order.

Column: 41598_2021_81471_MOESM2_ESM.csv--Gene_Symbol
Caption: of 748 were significantly up-regulated and 346 were down-regulated in the anagen (Supplementary Table **2**)  Supplementary Table 2
Genes (1092): A4GALT ABCA10 ABCA3 ABCA6 ABCC11 ABCG8 ABHD15 ABI3 ACAN ACKR4 ACRBP ACSM5 ACVRL1 ADA2 ADAM12 ADAM19 ADAM33 ADAM8 ADAMTS15 ADAMTS3 ADAMTS4 ADAMTSL3 ADAP2 ADCY10 ADCY4 ADCYAP1 ADGRA2 ADGRB1 ADGRB2 ADGRE5 ADGRF1 ADGRG3 ADGRG5 ADORA2B ADRA2A ADRB1 AFAP1L1 AJAP1 AK5 AKAP5 AKNA ALDH1A1 ALDH1A2 ALG13 ALG6 ALOX15 ALOX5 ALOX5AP AMER2 AMIGO3 ANGPT4 ANGPTL2 ANKRD24 ANKRD9 ANLN ANPEP APBB1 APBB1IP APLF APLNR APOD APOE AQP8 ARAP3 ARHGAP25 ARHGAP30 ARHGAP45 ARHGAP9 ARHGDIB ARHGEF15 ARHGEF17 ARHGEF2 ARHGEF38 ARHGEF40 ARID5A ARL11 ARPC1B ART3 ASGR1 ASGR2 ASRGL1 ATOH8 ATP13A4 ATP2A3 ATP4B ATP6V0A4 B3GNT9 BARX1 BATF BATF2 BATF3 BBOX1 BIN1 BLK BMP5 BPIFC BTK BTN1A1 BTNL9 C11orf65 C12orf56 C16orf54 C17orf67 C18orf63 C19orf38 C1QC C1QTNF1 C1QTNF5 C1R C21orf91 C3 C3AR1 C5AR1 C5AR2 CA2 CAB39L CABP2 CACNA1H CAMK4 CARD11 CARD9 CASS4 CAVIN3 CBFA2T3 CBX6 CCBE1 CCDC150 CCDC170 CCDC18 CCDC182 CCDC30 CCDC73 CCDC88B CCDC9B CCK CCL14 CCL19 CCL2 CCL5 CCN6 CCR10 CCR2 CCR4 CCR7 CCT6B CD14 CD2 CD226 CD248 CD2AP CD300LB CD34 CD37 CD3D CD3E CD3G CD4 CD40 CD40LG CD52 CD72 CD74 CD79A CD83 CD86 CD8A CD93 CDC25C CDC42EP2 CDH11 CDH15 CDH4 CDH5 CDK15 CDKL2 CDO1 CEBPE CENPE CENPF CENPK CEP135 CEP290 CERKL CERS3 CFAP45 CFAP69 CFAP96 CFD CFP CFTR CH25H CHCHD10 CHDH CHL1 CHM CHPF CHRD CHRNA10 CHST7 CIITA CILP CLCF1 CLDN15 CLDN7 CLHC1 CLIC5 CLK1 CLK4 CLMB CMKLR1 CMTM3 CNGA3 CNGB3 CNR2 CNTLN COBL COL13A1 COL15A1 COL24A1 COL4A1 COL4A2 COL5A3 COL6A2 COL6A3 COL8A2 COLEC12 COTL1 CPEB2 CREB3L4 CRISPLD2 CRMP1 CRTC3 CSF1R CSF2RB CSPG4 CST6 CTH CTNNA3 CTSC CTSW CTSZ CXCL5 CXCR3 CXCR6 CYB5R2 CYBA CYP26B1 CYP4X1 CYTH4 DACT3 DCPH1 DENND2D DENND3 DEPDC1 DEPDC1B DEPDC7 DEPP1 DES DGAT2 DHCR24 DIO1 DKK3 DLG2 DLGAP3 DLGAP5 DLL4 DLX6 DMRTA1 DMXL2 DNA2 DNAAF4 DOK2 DOK3 DPP10 DPYSL3 DRD5 DSC1 DSG1 DSG4 DUSP15 DUSP9 DYNC2H1 DYSF DZIP3 EBF3 EBI3 ECE1 ECEL1 ECT2 EFCC1 EFEMP1 EFEMP2 EFHC2 EGFL7 EGFLAM ELAPOR1 ELAPOR2 ELAVL4 ELF5 ELOVL6 EMB EMILIN1 EMILIN2 EMP3 EN1 ENG ENTPD2 EOMES EPGN EPHA7 EPHX2 EPOR EREG ESAM ETAA1 EVA1B EXOC3L1 EXTL2 F13A1 F2R F2RL3 F3 FABP9 FADS3 FAM110D FAM124A FAM131B FAM133A FAM171A2 FAM174B FAM180A FAM184A FAM227A FAM78A FAM78B FASLG FBLN1 FBLN5 FCER1A FCER1G FCER2 FCHO2 FCN1 FERMT3 FES FGD2 FGD3 FGD5 FGF12 FGF16 FGR FHOD1 FLI1 FLT1 FMNL1 FMNL3 FMR1 FN1 FOXA1 FOXF1 FOXL1 FOXQ1 FOXS1 FRA10AC1 FRRS1 FSCN1 FSTL3 FUT7 FZD9 GAB3 GABRR2 GAL GALNT15 GALNT16 GAREM2 GAS1 GATA1 GATA2 GCNT2 GDAP1 GFI1 GFRA2 GGH GIPC2 GIPC3 GJA4 GJB1 GJB7 GJC1 GLDC GLT1D1 GLTPD2 GLYATL2 GMIP GNA14 GNAI2 GPBAR1 GPNMB GPR153 GPR160 GPR171 GPR180 GPR183 GPR27 GPR35 GPR37L1 GPR4 GPR84 GPRC5D GPSM3 GRAMD1C GRAP2 GRB14 GRID2 GRM2 GSDMD GSKIP GSN GSX2 GYG1 H1-1 HAL HAS1 HBS1L HCK HCLS1 HCRTR1 HDC HDX HEPHL1 HERC4 HHIPL1 HHLA2 HIC1 HK3 HLA-DMA HLA-DMB HLA-DRA HLX HOMER1 HOXA7 HOXD1 HOXD8 HOXD9 HPDL HPSE HRH2 HS3ST1 HSPA12B HSPG2 HVCN1 ICAM1 IER5L IFFO1 IFNE IGF1R IGF2 IGF2BP3 IGFBP2 IGFBP4 IGFBP5 IKZF3 IL10RA IL1A IL21R IL2RA IL2RB IL36G IL36RN IL38 IL5RA IL7R INHBB INPP5D INSC IQGAP2 IRAG2 IRF8 IRX1 ITGA11 ITGA5 ITGA9 ITGAE ITGAL ITGAM ITGAV ITGB2 ITGB7 ITK ITPKA JAK3 JAML JCAD KANK2 KBTBD3 KBTBD8 KCNA3 KCNAB2 KCNG2 KCNIP1 KCNIP3 KCNJ8 KCNN3 KCNN4 KCNQ1 KCNS3 KCNT1 KCTD4 KIF18A KIF20B KIF21A KIF21B KIF3A KIRREL2 KITLG KLF1 KLHDC7A KLHDC8B KLK10 KPLCE KRT25 KRT39 KRT75 KRT77 L1CAM LACTB2 LAMA2 LAMA4 LAMB2 LAMC3 LAPTM5 LARP6 LAT LCA5L LCN2 LCP1 LCP2 LCTL LGI4 LGR5 LHFPL5 LHFPL6 LHX6 LIF LIMCH1 LIMD2 LIPE LIPH LIPM LMAN1L LMCD1 LMO3 LMOD1 LMTK1 LOXL1 LOXL4 LPAR6 LRAT LRFN3 LRFN5 LRG1 LRP1 LRP2 LRRC10B LRRC25 LRRC31 LRRC32 LRRC71 LRRCC1 LRRIQ3 LRRN1 LRRN4CL LTA LTB LTBP3 LTBP4 LY86 LYG2 LYL1 LYN MACC1 MAP1A MAP1S MAP7D2 MAP9 MAPK15 MASP1 MBIP MC4R MCAM MCF2L2 MCM2 MCRIP1 MEGF11 MEIS3 MESP1 MESP2 METTL8 MFAP4 MFGE8 MGARP MGAT3 MIPOL1 MIS18BP1 MIXL1 MMP11 MMP17 MMP19 MMP2 MMP25 MMP28 MMRN2 MPEG1 MREG MRGPRF MS4A2 MSC MSH3 MUC15 MUSK MXRA8 MYADM MYBPC2 MYO1F MYO1G MYOM3 MZB1 NAPSA NAV1 NCF1 NCF2 NCF4 NCKAP1L NCMAP NCR3 NDN NDNF NDST4 NEK10 NES NEUROG2 NFAM1 NFATC1 NFATC4 NFE2 NFKBIZ NHERF2 NID1 NID2 NKG7 NLRC3 NLRP12 NOG NOL4L NOS3 NOTCH4 NOVA2 NPB NPR1 NPTX2 NR2C1 NR2F1 NR2F2 NR4A3 NR5A2 NRCAM NRG2 NRIP3 NRK NRROS NSUN7 NTN1 NXPE2 NXPH3 OAF ODF2L OGN OLFM3 OLFML2A OLIG2 OR51E1 ORAI2 ORC4 OSBPL5 OSGIN1 OSM OSR2 OXT P2RX1 P2RY10 PADI2 PAPPA2 PARM1 PARVB PARVG PAX8 PBX3 PCDH10 PCDH12 PCGF6 PCK2 PCP4 PCSK1 PDCD4 PDE10A PDE2A PDE4A PDE6A PDGFRB PDXK PEAR1 PEMT PGAP6 PHOSPHO1 PHTF2 PI16 PIBF1 PIK3C2A PIK3C2G PIK3CG PIK3R5 PKD1 PKDCC PKLR PLA2G12B PLA2G2E PLA2G2F PLAT PLAUR PLBD2 PLCB2 PLCL2 PLD4 PLEKHD1 PLOD3 PLPP7 PLS1 PLTP PLVAP PM20D1 PMCH PMP2 PNLIPRP3 PNOC POC1B PODNL1 POF1B POLQ PON3 POU2AF1 POU2F2 PPIP5K2 PPM1F PPP1R16B PPP1R27 PPP4R2 PRAM1 PRDM16 PRELP PREX1 PRG4 PRKCQ PRPF39 PRPH PRR11 PRRX2 PRSS22 PRSS23 PRSS27 PSMB8 PSMB9 PSTPIP1 PTGDR2 PTGER3 PTGES PTGIS PTGS1 PTH1R PTP4A3 PTPN7 PTPRC PTX3 PUS10 PWWP3B PXDN PYGM QRFP RAB11FIP2 RAB15 RAB3IL1 RAB44 RAC2 RADIL RAI2 RALGPS2 RAMP3 RAP1GAP RASA3 RASAL3 RASD1 RASD2 RASEF RASGRP2 RASGRP4 RASIP1 RASL11A RASL11B RASSF4 RBFOX3 RBM11 RBM24 RBP4 RCSD1 RELB REM1 RENBP REPS2 RFLNB RFTN1 RGCC RGL3 RGS16 RGS19 RHBG RHCG RHEX RHOH RIMS1 RIPOR2 RNF144A RNF150 RNF152 RNF180 RNF186 RNF224 RNPC3 RPH3AL RPS6KA2 RSPO2 RSPO4 RTKN2 RTL5 RUNX3 RXFP2 RXRG S1PR4 SACS SAMD8 SAMHD1 SAMSN1 SAMTOR SASH3 SAT1 SCAPER SCARA3 SCARF1 SCARF2 SCML4 SCN11A SCN3A SCP2 SDF2L1 SDK1 SEMA3C SEMA5B SEMA6B SEPTIN1 SERPINA12 SERPINB7 SERPINE1 SERPINF2 SERPING1 SFTPC SFXN3 SH2B2 SH2B3 SH2D1A SH2D2A SH2D3C SH3BGRL SH3GL3 SHC3 SHF SHISA4 SHOX SIPA1 SIRPB2 SIT1 SLA SLA2 SLAMF1 SLAMF8 SLC10A1 SLC13A3 SLC15A3 SLC16A3 SLC16A9 SLC17A9 SLC19A3 SLC1A1 SLC1A2 SLC1A3 SLC25A27 SLC28A3 SLC29A1 SLC29A4 SLC2A3 SLC2A6 SLC30A1 SLC35D3 SLC35F5 SLC35G1 SLC37A1 SLC41A2 SLC43A2 SLC43A3 SLC4A1 SLC4A10 SLC9A3 SLCO5A1 SLIT3 SMPD3 SNAI1 SNAP25 SNX10 SNX20 SOCS1 SOD3 SORBS3 SOWAHD SOX17 SOX18 SPACA9 SPDEF SPI1 SPINK7 SPNS3 SPON2 SPRED3 SPRN SRD5A2 SRGN SRPK3 SRPX2 SSBP4 SSH1 ST3GAL1 ST3GAL2 ST8SIA5 STAP1 STAR STARD8 STAT4 STING1 STK3 STK39 SVEP1 SVIP SWT1 SYN1 SYN2 SYNDIG1 SYNE3 SYNPO SYT14 SYTL2 SYTL3 TAC1 TAGAP TAMALIN TBC1D32 TBC1D8B TBX2 TBXA2R TBXAS1 TDRKH TERB1 TEX9 TF TFPI2 TGFB1 TGFB1I1 TGM2 TH THAP2 THBD THBS2 THBS4 THEMIS2 THPO TIE1 TIGD4 TINAGL1 TIPE2 TIRAP TLDC2 TLNRD1 TM4SF5 TMEM119 TMEM132E TMEM150B TMEM151A TMEM158 TMEM164 TMEM176B TMEM178A TMEM200C TMEM204 TMEM250 TMEM37 TMEM44 TMEM67 TNC TNFAIP6 TNFRSF1B TNFRSF6B TNFSF12 TNFSF13B TNFSF14 TNFSF4 TOP2A TOR4A TRABD2B TRARG1 TREML2 TRIB2 TRIB3 TRIM71 TRPV2 TRPV5 TRPV6 TRUB1 TSPAN11 TSPAN18 TSPAN4 TTC14 TTC6 TTLL7 TTPA TUBB4A TWIST2 TYROBP UBASH3A UBL3 UCP2 UNC79 UNC93B1 USHBP1 UTS2R VASN VAV1 VIL1 VIPR2 VPS13A VSTM2L VSTM4 VWF WAS WDFY4 WDR72 WDR93 WFDC1 WNK3 WNT2 WNT2B WNT3 WNT5B WNT9A WSCD1 WTIP YTHDC2 ZAP70 ZBTB46 ZDHHC21 ZFP2 ZMAT1 ZNF182 ZNF365 ZNF404 ZNF461 ZNF484 ZNF514 ZNF529 ZNF536 ZNF554 ZNF575 ZNF684 ZNF711 ZNF831 ZNF84 ZNF853 ZPBP2

Column: 41598_2021_81471_MOESM1_ESM.docx-2-Gene_name
Caption: adapter sequences, low-quality reads and low-quality bases filtration towards 3′- end using cutadapt program v2.**1**  Supplementary Information 1
Genes (10): CDO1 CNR2 GAPDH GIPC2 HAS1 MC4R MMP25 P2RX1 PRG4 TRIB2
